Gene lists read by software from the paper's tables and supplementary files (Rummagene). Names were converted to human gene symbols, whatever the organism studied; row order is not kept.

Genes (2479): SAMD9, LRP3, MAP2K6, PLEKHA5, SLC7A4, IL13RA1, FBLIM1, CA9, HAGHL, ALPL, ZNF730, IL4R, PCDH7, STC1, MRPL11, FOXG1, CROCC, RPUSD3, ITPR1, PPARGC1B, IL17RE, APOBEC3D, MST1R, ANTXR1, CD109, KHDC1, STAP2, DMTN, RNLS, MGST1, FAT4, DYRK3, TP53, CXCL3, PPP1CC, PPP1R26, LIPH, CCDC68, TRIM68, DMRTA1, PIM2, SLC45A1, FOSL1, EOGT, ADORA1, PIGZ, TMOD2, MGAT5B, TRAF1, CCDC149, DUSP15, ADGRA3, RTKN2, ASAP2, RBMS3, PNPO, DISP2, NDUFB6, POMGNT2, POLE4, LYL1, CAMK2N1, ZNF711, SGK2, APOL3, ITGA3, NR6A1, LARP6, ZBTB38, OAS1, H2AC8, RASSF4, FNDC11, SERPINA1, DOCK3, FBL, SLC38A5, GPRC5B, CCDC40, SPATA6, ASAP3, GBA1, ATP6V1E2, PDZD4, NUDT11, IQGAP3, PTPRJ, ZNF577, MRS2, FBXO27, IGFBP3, DLGAP3, IFIT3, TRIM25, CCDC88A, AP1S2, NTSR1, PSG5, SAE1, GJC1, DNAAF11, FRMD5, SNX18, EHHADH, TRIM47, ADAMTSL5, CAV2, ICAM1, KCTD17, TRIM29, ROBO2, ADPRH, PTPMT1, GCSH, SRPX, MAPT, ABCG2, CKS2, OSBPL7, INKA1, TMEM38A, MORN4, CACNG7, ERAP2, EGR2, RIPPLY2, TNRC6C, CD58, ADA, PDLIM5, ALX1, NABP2, RBMX, PIANP, TRIM8, SLC6A20, ADAP1, RPS7, LAMC2, ACTA2, SAMD11, NOVA2, TRPV2, B3GNT4, L1CAM, ZNF488, IRX5, CDH18, HDGFL3, UBASH3B, OLFM2, NEURL1B, TLL2, GPR176, ARL14EP, CGAS, CPSF3, RNF128, OSGIN1, ATP5F1A, ANKRD13B, TBX6, IL18, AJUBA, IGFBP4, PFKFB3, GIPC3, CLDN6, TSEN15, TWSG1, PARP14, KCTD14, AHNAK2, TECR, ADGRF1, BCL7A, PPM1M, CYS1, SPEF2, TMC8, TSTD1, MPP7, TRIM14, NLRP2, TMEM145, SPHK2, ACCS, ANO7, IFITM10, RYR1, ADARB1, CCL2, SLC5A2, C2CD4C, TICAM1, SEMA4B, HSPD1, PAG1, KATNAL1, LYPD1, HHEX, PLAT, PCCB, FAM114A1, ZNF175, TGM2, RPS6KA6, BTN3A2, DCPH1, FSCN1, NCR3LG1, JDP2, LHX1, IFIT2, TYMP, RAB17, DNAAF3, MYRIP, MAT1A, RIBC2, CCDC78, KLHL25, KCNK15, DACH1, KLHDC10, KIAA0040, GREB1, ACOT2, CCDC9B, MVB12B, TK2, PLEKHA7, TUBB2A, ZNF570, SLC17A7, SDC2, IDH2, TMEM238, CARD10, UCN2, ZNF618, ANXA4, CDC20, CAVIN1, CTSO, VIM, EAPP, ID3, LIPC, PDZD2, PHLDA2, CA3, RNF135, STK32C, HSPA12A, PHF21B, SPRY4, SPNS2, ANKRD18B, TMEM59L, SMPDL3A, YBX3, KISS1R, COPZ2, MROH5, CBLN2, HOXD11, KIF22, CYB5R2, CACHD1, ZFP42, MAGEF1, CLEC4E, ZHX2, NAPRT, SGPP2, CHRM4, ZNF528, ZNF703, LDAF1, PROS1, PLCXD3, DEPDC7, DENND5B, IL2RG, ARHGEF40, SPOCK2, ANP32B, MEIS1, TNFRSF11A, GOLGA8A, ZDHHC8, LAYN, LONRF2, HOXA3, CTSA, ZNF280A, SEPHS2, PHGDH, IFNAR1, HERC6, ERAP1, PTGR3, KLHDC1, KLHL17, JAG2, PARP10, HOXC10, EPHA10, RNF175, ALDH1L2, SLC30A4-AS1, AMIGO2, APOL1, MAPK8IP2, TMEM216, FUT9, ARMCX6, CCDC198, ULK3, RNF182, SFN, MAP1A, PALM3, CYTH4, BCAT1, RAD51C, NLGN1, GCA, FAM171A2, BEST4, SLC4A11, SECTM1, ALAD, WFDC2, CIB2, ZFP92, SSTR5, NKX2-5, ACVRL1, HORMAD1, ARL17B, CCNJL, PCDH1, CTDSPL2, SNX2, PPIC, SNED1, LIMCH1, FAM227A, S100A9, KCNK6, MYO15B, ARHGEF26, CCL5, GPR3, MAL2, ZNF90, METRN, SPRED3, NHP2, RELB, WDR83OS, FAM161B, MOCS1, SLC8A1, SLC2A11, MCAM, AMOT, RNF213, HMGA2, ZNF469, RAB32, PLAU, CARNS1, NUDT19, P3H3, WSCD1, IER3, LMTK1, PGLYRP4, GDPD2, EGFL7, ACOT4, ZNF197, NENF, DHRS4L2, SYTL2, GSN, SERTAD4, DZIP1, DGKH, KLF7, KRT16, RCOR2, TMEM268, HLX, NETO2, NPTXR, STING1, MYL9, FCGRT, OSMR, PLPP2, NRIP3, KPNA2, PSMB10, IGFBP6, ACP7, ANGPTL4, STAT3, HPSE, MMP17, CYFIP2, MATK, IL27RA, NGF, LZTFL1, TEP1, C7orf57, DDX3Y, SLC39A6, CCNB2, WDR90, MET, PTRHD1, HOOK1, GLI1, MAP1B, CD82, TUBG2, DPPA3, CSF2, G2E3, ZNF620, DNMBP, ZNF853, PCBP4, DYNC2H1, CD83, CAMKK1, SYDE2, GDPD1, PRRT3, NPR1, CD44, MAPK8IP1, NIPSNAP3A, KCNT2, STX11, EPO, PLPP1, OPTN, GPR39, CDCP1, INHBA, TRPM8, ATP6V1C2, DPP7, CAPRIN2, MAP1LC3A, COLGALT2, PXMP4, MYT1, CPQ, EGR3, FBN2, WDR35, NDUFA2, TSPAN1, VSIG10L, HSPB1, ABHD17B, AOX1, COL3A1, MCCC1, MAMLD1, EIF5A2, MRAP2, LPGAT1, NHLRC1, TMEM106C, RPS28, ENKUR, LRRC32, AADACL2, EVPL, SV2A, RAPGEF3, CARD11, LAMA3, MACF1, PARP6, SERPINA3, SMARCD3, GALNT12, IFI44L, ZNF284, SPTBN2, CFAP144, ROM1, SLC19A3, DUSP6, BCAS4, MCM3, IL12RB1, ZNF529, GTSF1, PMEL, AGPAT2, NEIL2, PEBP1, SPSB2, TMEM151A, ABI3, COL6A3, LRP11, C19orf33, ADGRL3, SLC48A1, TMEFF2, ATP1B1, HYAL3, F3, TM6SF1, PIF1, LBR, NIPAL4, TNIK, HYI, CHN1, VSIG1, TGFB2, PURG, SPIRE1, NUCLEOLIN, WNT5A, SPP1, SLC4A8, NPTX1, ACAP1, PIP5KL1, TNXB, KIAA1755, TNFRSF10A, ARHGEF28, CCDC15, KANK3, TMCC2, IFT56, MAGED1, MLXIPL, SQOR, NID1, POLD4, TUBB4A, ATP1A3, ZNF483, TUBA1A, NFATC4, ELOVL7, ZNF737, ZNF783, SLC12A7, FAM131C, CCDC24, ZNF569, HMSD, GDF6, SCARF1, PTPRH, PPP1R13B, IL7R, OLFM4, FBXO15, THEM4, ST6GAL1, DHRS4, DLX2, CFAP300, UQCRH, PLAAT3, FBN3, PYGB, FH, OLFML1, SELENOI, ZNF716, RRAD, TSLIG3B, TMEM200B, ERVMER34-1, GLRB, SLC7A7, PTPN13, DRC11, ANKRD34B, PRSS12, CIMAP1B, ACP1, PTGIR, SLC29A3, ETV1, ZNF691, ADCY7, ARC, MFSD2A, SLC3A1, NR2E3, RAVER2, EFEMP2, HMGCS1, SHFL, CA13, NTPCR, BMERB1, SLC25A29, SLC27A6, SLC13A3, CABYR, SLC39A13, FAT2, SLC16A2, PAQR9, CDH2, TH, SIGLEC15, CD9, PALM, LMX1B, PGM2L1, PRELID3A, UACA, NBL1, TM4SF1, SNRPF, SEC14L2, LGALS1, MEFV, ALS2CL, EHD2, CASZ1, NAT16, C1QTNF1, MYL11, CHST3, TRIML2, GPSM1, MFAP5, SLC29A4, LIX1L, ALOXE3, LOX, SLC29A1, TINAG, DKKL1, PLA2R1, FBXO32, SAA2-SAA4, PCLO, SOX18, PTGFRN, CPVL, CMTM8, PLEKHO1, GPRC5C, RBM24, CNKSR3, AK4, ESPN, ZCWPW1, GRIN3B, SPTBN4, ODAD1, RADX, MT1E, LBP, MDGA1, TBXA2R, MYRF, BNC2, DLX6, HSPA9, EVC2, CAMP, VWA7, MAPRE2, TRAPPC9, MYH11, IL4I1, ZBED3, IFNAR2, MCF2L2, RPS6, NKX6-1, ANK2, ZNF835, DENND11, PMEPA1, LRRC20, ZBTB42, CCDC74A, RAB3B, FBXO16, APC2, MFSD6L, NBEA, ENPP1, ARFGAP3, LENG9, SUN3, ITGA6, ORAI3, GLIPR2, F12, SP100, TSC22D3, C3, EEF1B2, CYP26A1, SOCS3, PLSCR4, GCHFR, CTTNBP2, IVD, MFSD2B, TRIM9, OLFML2A, EFNB3, PDP1, TAPBP, TLCD3B, CXorf38, SANBR, TOR4A, ASB13, NRP1, CYP2R1, HPDL, ALDH1A2, ERFE, CCL20, ETV4, NKAIN4, CTXN1, PCSK4, ZKSCAN1, EPHX4, UNC13D, MID2, SP110, BDNF, TNS2, NFIC, SYT11, SH3BGRL3, SLC34A2, C1R, PLK4, RAP1GAP, HPGD, RALBP1, ALPK3, DTX3, BEX3, MATCAP2, HOMER2, PRSS23, LIMD2, CFI, DDX18, DKK3, FKBP10, CDC25C, KIRREL2, CLDN18, USH1C, ZNF827, C1orf210, NLRX1, TNFAIP2, TCEAL3, SLC25A4, RPH3AL, F8, DCC, ARMH4, OAS2, SPMAP2, PRDM11, ZNF619, CTSC, CXCL6, CNTNAP2, TPCN2, NAAA, SEZ6L2, AMER1, CBX6, MATN3, LONRF3, NPFFR2, PNPLA4, S100A6, DENND6B, UBE2T, RSPH3, NPM1, RASL11B, ICA1L, ECE1, PRSS8, IGFL1, KCNH4, NAV3, NIBAN1, CCDC88B, BMPR1A, ZNF610, DMBX1, IL31RA, IGFBP7, MANEAL, KIF26A, RBP5, MDFI, G3BP1, PAX2, C4orf46, DLC1, CCR10, SNRPE, TMC6, TESC, POU5F1, KAZALD1, C1QTNF8, SEMA3C, TMEM158, HOMER3, STIM1, DGKE, KIAA0513, TOX2, OASL, PHACTR3, OGFRL1, AGBL2, LRRC49, CUZD1, MCTP1, INTU, SLC6A9, RPL34, DUSP1, FBXO6, MYB, SDK1, B4GALT2, PTGIS, HMGB3, GLTP, NUBP1, SERPINB8, TNNC1, MAPK13, SLFN5, RPL24, NRP2, SFXN3, TLR2, IRF5, PNP, ATP8B3, CNTNAP3B, ACOT11, PLA2G3, MELTF, DENND3, SIGIRR, LIMS2, SGMS2, KRT83, TRIM44, HAPLN1, HMGB2, TMEM47, RHEBL1, PDK2, CAMKV, MATN2, CENPW, GRIN2C, SSBP3, TMEM169, SOX4, COL6A2, GIMAP5, ZNF462, NHERF2, RGS9, PTPN9, FAM111A, SAMD10, CD8A, ANKRD33B, INPP1, MKLN1, INKA2, TNC, KIF14, IGSF10, CSF1, GALNT9, PAPLN, SYNC, GYG2, CACNB1, HOXA7, NUMBL, ZMYND15, TGFBI, TPM2, MYH7B, H2BC11, CLIP4, IFITM2, PGC, CXCR4, FMNL3, ARHGEF25, TRPM4, RFX5, CILP2, BTF3, RNASE4, CCNJ, AGAP2, SH2D4A, PSMB9, FRMD8, RPA3, ELFN1, C1QBP, ZNF780B, PAX8, PARD6A, PTMA, FAM124A, CRACR2A, FAM171A1, MUC1, FNDC4, NES, NOL3, TRANK1, SLC6A19, WNT5B, SLFN11, USP43, C1S, ACTRT3, BUB1, TRIM69, BEND4, DNM1, CDC25B, ART5, ALDH7A1, CCDC184, ZNF311, GARNL3, ZG16B, CD70, MMP11, LRFN3, HACD1, PADI2, DAW1, ETS1, TRIM7, FOXC1, PARP9, ZNF280B, RBCK1, CXCL1, LAMB3, HMGN3, CTPS2, GAL3ST1, SLC9B2, SPARC, ELANE, ECHDC3, MEGF6, ITGBL1, RMND5A, EVC, SH3GL3, CYBRD1, PDE3B, CELSR2, TSHZ1, LMNB1, MMP7, NF2, TRIM36, IL10RA, KLF15, ELOVL4, SPDL1, CA11, CRYAB, RASEF, AMN1, GSTT2, KLRG2, ADCY5, RNF152, ARRDC4, SLC52A3, PHF21A, EMB, WNT7A, MAP3K6, FGFR1, PPIL1, LIPE, OSR1, UBA7, SORL1, LTBP2, MLXIP, SLC16A13, IKBKE, COX5B, TNFSF15, ZYX, PITX2, SRSF7, HTR6, PRDM16, MLLT6, MYBL1, OAF, CADPS2, SPATA20, BEGAIN, THSD4, PLEKHG5, IFIT5, DNAAF1, NIPSNAP1, PRKD1, AXL, HMGA1, CYB5R3, NR2F1, POLR3K, S1PR5, PSCA, SHANK3, CLMN, KCNV1, TMEM231, ITGB6, RNF208, CCNF, RASA3, SEMA4G, FXYD6, ULBP3, NOTUM, RGS20, CFAP263, SCGB2B2, ZNF415, RASGRF2, SHC1, AGER, CLEC4G, CARD16, SLC7A11, GPRC5A, RTN4RL2, DSC3, MT1X, ISOC1, BIRC7, TEC, SNPH, ZNF792, VLDLR, CAMK1, STX1A, UGT8, LIN28A, COL1A2, SLC37A2, GAREM2, TRAM1L1, SHISA9, FXN, C2orf81, APLP1, SPHK1, KIAA0930, ATP5F1C, LRPAP1, RAB29, ZNF549, ATL3, ENPP3, TNFRSF10D, DTNB, ZNF568, UBTD1, DISP3, KRT80, DYNLL2, NUP37, ZBTB47, KCNC4, MMP1, SMOX, TUBB2B, NNMT, CCDC88C, HES7, AGPAT3, HOXD3, PCDHB5, EPHB2, HID1, ZNF550, TMEM178B, ARNT2, SPAG16, STYK1, ATP10D, ST3GAL2, NPNT, CTSV, NEO1, PAX5, PADI1, RHPN2, HSF4, C5orf63, SYP, CCDC126, TAPBPL, C14orf132, DGAT2, UBE2J1, NPPC, ATP5PB, CDA, PTPN3, RTRAF, SLC16A7, GBP4, GIMAP2, SBK1, TSPAN33, HNF1B, KRT17, MKRN3, TMEM125, PTTG1, MT1B, UGCG, STAC, STK39, SIRPB1, C1orf216, LAPTM5, FXYD2, CD14, MAP3K13, BMP1, SH2D3C, CAPS2, EVA1A, MAPK11, ADRA2C, MX2, BTN3A3, WDR7, SEMA6B, BAZ2B, MAP3K12, ZC3H12A, ARL10, FBXO41, PGGHG, TRIM46, HES1, DDX60L, UGT2B7, ALOX5AP, REEP2, PABPC4L, LRIG3, CXXC5, SNX21, WFDC10B, EBI3, ETV5, PDIA2, SFRP1, SLC2A6, ADRB2, CADM1, DUSP16, GOT1, AFAP1L2, ZEB2, PAPSS2, NPAS1, ADGRA2, CSDC2, BACE2, MMP16, XKR9, TMSB4Y, FLOT1, ABCA1, HMMR, PRDX2, PLEC, CLCF1, PCDHGC3, PALD1, THBS1, IL6R, FAM78B, HNRNPA0, CA2, CPE, HOXA2, EGFLAM, LSMEM1, RASGRP2, TRAP1, FIBCD1, GJB2, LBX1, MFNG, CCDC85B, SEC61A2, ABLIM3, LAP3, TBC1D16, CYP27C1, ZNF442, NSMF, SLC7A2, C1QL1, SEC11C, COX7B, ADGRB1, TXNRD3, BLVRA, IRAK2, SULT2B1, FNDC10, CCDC28B, SCCPDH, CDKN2C, FBN1, MST1, C4orf36, DHDH, DENND2C, HSPA1A, NFIB, C1orf105, DKK1, PARP3, GLRX5, BCHE, ZMIZ2, PRKCE, PRKCG, SLC25A12, PAICS, GPAM, CDR2L, B3GALNT1, OTX2, FKBP1B, HFE, PSMB8, ZNF621, NECTIN1, CHST15, DAGLA, HNRNPA1, KLC3, ANKRD34A, RAPGEF5, LOXL2, GNG4, CIB1, SHISA4, KLHL30, SCARB1, CLSTN1, H3C6, KLK1, STAT6, SLC15A3, FHL1, WNT2B, SEMA3F, TMC4, RAB39B, TMIGD2, DRAP1, CLDN3, SPATC1L, HAS3, DDX43, HAND1, GLIS3, IRF6, KIFC2, SARM1, TFPI, PSD3, HSD17B14, VTCN1, DDN, BATF3, FN1, CENPU, CHST7, GAS1, ANKS6, FGFR2, GPRIN1, FBXL16, GNB3, COL11A2, MT1M, NT5E, CYP26B1, ACSS1, EMP3, TMSB4X, THEMIS2, SATB2, SRMS, TLCD5, GABBR1, MAOA, SLC25A22, PSAT1, FBXO38, HOMER1, SAMD14, TCN2, RAB3D, PCNX2, HAPLN3, BEST3, BSN, MOCOS, KDELR3, FADS2, TMEM106A, TNK1, SVEP1, ST6GALNAC6, RASGRF1, TMEM74B, BSPRY, CKB, VWA5A, ZDHHC14, DTX4, OAS3, TFPI2, KRT6A, PVR, GRB14, SFI1, TMCC3, ORAI2, STAMBPL1, GNGT1, ESYT1, ALCAM, PGPEP1, CFH, SIRPA, DLX1, FAS, CAPN5, PIM1, APBB1, NCS1, KIRREL1, RIN1, FAM20C, CLDN15, MAGEB2, ARMCX2, CCNA2, AJM1, TLR1, ACVR1B, MESP1, EPHA2, CUEDC1, VNN2, LPXN, RCBTB2, MROH6, NLRP7, NASP, C1QL4, PGAP6, NXPH3, PLP2, SMTNL1, SYTL4, PSG3, TLCD2, EPCAM, ASPHD1, TMEM270, C1orf54, SDC3, NPDC1, SALL4, HCN3, LY6K, BLK, PCSK1N, CARMIL3, H2AZ1, COCH, LGALS3, SH2B3, NUDT4, TFR2, NCKAP5, TRAF5, GPR161, ROBO3, CBR3, TTC21A, PLPPR3, AURKA, CDK5, PAAF1, PAGE4, SLC6A15, NMB, ID1, FGF2, ATP5PO, MRPS9, LRRC73, CPNE2, HRCT1, ABCA2, ME1, TNFSF12, MYO7A, SOD2, LDHB, RAB6B, PPP1R3C, RRAS, REC8, HUNK, KCND2, BEST1, CBS, PLEKHN1, RPS14, RARG, LYNX1, PTGS1, NCEH1, SFXN4, LYST, CDO1, ETHE1, IGSF9, CDH16, H1-2, P2RY2, COXFA4, TEKT5, TMEM184A, ZNF804A, ZFYVE28, TAFA3, PROCR, SELENOM, COL7A1, YPEL1, EIF4E1B, RFXAP, CLU, FBXL2, PRSS35, CCKBR, TMEM255B, DCDC2, QPCT, TMTC4, NUPR1, HCAR1, CRIP2, PLXNB3, NPY1R, VSTM2A, ABLIM1, IQSEC2, PIP5K1B, NACC2, CXXC4, PHLDA1, ATP8A1, ERH, LMLN, ITPKB, PROC, ATG16L2, FAM110B, EREG, AHR, PLEKHB1, ECSIT, PYGO1, PRR7, ABT1, SYT12, EPOR, PTGR1, NDUFB7, CAMK4, ITM2C, P4HTM, TNFRSF25, NOD2, FGF5, KIF12, FOLR1, CBR1, MFAP2, RRAGD, PLK1, EPHA3, ITGB8, KIF17, ODC1, HR, ENHO, GIMAP4, ZNF132, SLC8B1, CCNO, TCP11L1, ARL6IP1, FAM171B, BFSP1, NCAPH, SDCBP2, TWIST1, TMX3, MLF1, SCARA5, BTBD16, CA12, NALCN, ZDHHC11, RGS11, TSSK3, ZNF350, BMP6, VPS37D, IFITM5, LAMB2, PNLDC1, CADM4, FOXA2, RND3, LCN2, CEACAM1, GSDMD, SAMD9L, BEX1, ARSD, INPP5J, KLHL14, SLC25A45, SERPINF2, NLGN2, JOSD2, ALX4, SIM2, ELK3, SEMA4F, LTB, CCDC136, FZD5, NMT2, IGFBP1, INHBB, OBSL1, BATF2, BTC, SCMH1, PABPN1, TSPAN2, MPP3, GGT1, SLC23A3, RIMS2, S100A5, PCBD1, EMP2, SPECC1, ATP8B2, LARGE2, PSG6, GPR153, ADGRB2, LFNG, SMO, LRP5, EXOSC9, CXCL2, SLITRK5, CDH1, CTH, P3H4, PLEKHG4B, CXCL16, CKLF-CMTM1, TMEM63C, LIMK1, IRF7, YBX2, ADGRL2, PPM1G, ZP3, STARD9, CDC42EP2, CHI3L2, TTLL7, EIF1AY, SCD5, TNFRSF14, TGFB1, SPATC1, CNTNAP3, GATA6, BCAR3, RASL10B, XG, PSIP1, GBP3, KIAA0319, LRRC23, RIMS1, MUC5B, SPMIP5, PALM2AKAP2, RPL6, GSTT1, NDRG2, RTP4, SAMD12, BRSK2, CNTNAP1, CTSS, PER3, TLE1, ZNF862, GPR173, WNT6, GRIP2, VASH1, RHOBTB3, SLITRK4, GSAP, NMRK2, ARHGEF33, METTL3, COX7C, COL5A1, VSTM1, SEMA3G, CABLES2, DCLK2, HTR1F, ME3, PDE10A, PHF1, HLA-B, SMAD3, DGKA, TGFA, SLC67A1, NDUFAB1, FAM167B, TTL, MTCL1, HIVEP2, PORCN, ADSS1, PDLIM3, VEGFC, ARHGAP31, IL15, IRX2, ARAP2, CLSTN3, COMT, ZEB1, EHBP1L1, C1orf56, MCCC2, CUL7, STMN3, TACSTD2, PAIP2B, ISOC2, SLIT2, ST3GAL3, SNRPD1, MAP3K15, PTX3, SPRY2, HTR1D, KCND1, HDX, ISG20, ZNF491, UCP2, ANKRD29, PRTFDC1, MED28, ABCC2, HCN2, LTBP3, GPR55, HIVEP3, XAF1, APBA2, RIMS3, ATP5MC1, ATP5MJ, PDLIM4, SOWAHB, H2BC9, ZFP36, MYLK3, ARHGDIG, CERK, SIGLEC10, SUCLG1, PIERCE1, TMTC3, OCIAD2, SRSF12, COL13A1, BIVM, STAG3, HENMT1, SGPP1, CEP164, CDCA7L, SOX9, UNC13C, IFI27, MN1, ASAH1, NOXA1, SLC66A2, C6orf141, MSN, STON1-GTF2A1L, MALL, ZNF844, BRSK1, CBARP, ADAM11, CERS6, BCL11A, CAND2, CATSPER1, BUB1B, ECI2, HEBP1, AP1S1, TIMP1, KCNJ16, SLC9A5, ACTR3C, SLC2A4RG, METTL27, FAM111B, ELOVL6, CTSD, PRLR, P2RX5, SHISA3, MBNL1, ESRP1, PODXL2, IFI16, STEAP2, PLA2G4C, CHST14, CACNB4, SLC25A13, MFSD12, TRIM60, FBXO44, BDH1, ZNF595, ARL8A, SVIL, SLC16A1, IRS1, MIPOL1, SCNN1D, CES3, MRFAP1, CSPG4, CD4, ATP5MC3, GJA3, PROB1, CCNA1, EFNA1, POU6F1, MVP, SERPINE2, MT2A, COL8A2, ZNG1A, DLX4, ADRB1, C1RL, LRRN4, FSTL3, CMTM7, MYD88, WIPF3, SLC34A3, KRTCAP3, SSB, CHRNA7, KIF20A, SCG2, VMO1, ZNF425, RARRES2, GLI3, IPO5, CRYBA2, LTBP4, PRAF2, CD40, LNX1, EGR1, PTK7, HTRA1, TMEM65, IL1B, CD53, B4GALNT4, PHF19, WT1, CDKN1C, FGFRL1, RGS17, PHTF1, TLE6, MICAL1, CSPG5, HIPK2, HOXD10, LPAR1, KRT27, SPI1, ARHGEF39, DDAH1, ELMOD1, ZDHHC15, GRK5, UPK1A, MBP, MICA, RBP7, TIMM10, INTS6L, CPED1, IGFN1, APOA2, RHPN1, APOE, ISX, MAP3K5, ARHGAP28, ADGRE1, ADAM33, SERPINF1, APOBEC3G, SMARCA2, KCNAB2, FLRT2, FAM229B, PDE2A, PCOLCE2, IFIH1, SLC16A10, ABCA12, TUB, COL5A2, SYNPO, ZNF572, TM4SF18, CCND3, CACNG8, HOXB13, FAH, IL17RC, RAB34, MTX3, EMP1, FABP7, BCL2, TMX4, EXTL2, MAPK12, TOP6BL, TMEM121, DLG4, ENO2, NRG1, IL17C, CBX2, IL15RA, DMAC1, PSORS1C1, GALM, THBS3, NRBP2, CPNE7, ADAMTS13, HEPH, IFITM3, OPRL1, MOB3C, OSCAR, ITGA10, DNMT3L, UPK1B, MACROH2A2, N4BP2L1, GSTT2B, TGFB1I1, TSPAN7, MYO1B, SLC17A5, FBLN1, SYNE3, TRDMT1, TEX19, ADORA2B, GIPR, PPP1R16A, ALDH1A3, MRC2, KCNS3, IQCH, KLF9, MEX3B, DENND2A, CLDN11, C10orf71, NME4, KCNJ2, NT5DC2, ISL2, PKIG, TTC32, ESAM, FUT8, SRD5A1, CSGALNACT1, EPHX1, ADAMTS10, TMEM144, RILP, ENPP4, ST6GALNAC4, CYP4V2, TSPO, MFAP3L, ABHD6, TTC39A, IFI44, ANPEP, GLI2, ZNF467, RAB37, ATP5PF, NUDT12, SHISA5, APOBEC3C, PRXL2B, FRAS1, RHEX, SHANK1, TET1, PLD4, RHOQ, GJC2, ID2, INSM2, MMP12, OPN1SW, CLDN1, CLDN16, CXCL8, BEX2, AGO2, ZFP36L2, B4GALNT1, CPD, ATP6V1B1, PBX4, HSPA4L, FOXL1, PLEKHA2, TMEM140, MAGEC3, MTMR11, LNPEP, SLC22A4, RBBP7, LCP1, STOM, AIF1L, PRNP, PRMT3, KIAA1549L, CASP14, SLC22A31, CASK, CYYR1, RHOF, FAP, COXFA4L2, IDUA, TMEM8B, RNF5, FCGBP, GALNT14, DPRX, SLC35D2, CDKL2, DNAAF9, S100A3, ANKRD33, NRG2, MB, LMCD1, CD59, RAPGEF2, PLCH2, FHOD3, INHA, ZNF841, CELSR3, GLDC, LUZP2, HOXB2, EEF1A2, RTL8B, USP31, PYCARD, KCNB1, NCAPG, C3orf18, KCNJ11, LAMB4, ABCA3, VPS9D1, MADD, DUSP10, FRMD4A, PAH, SLC35E4, FBXO2, TTLL1, FTCD, ADGRG6, HACD2, IL32, SLC38A4, ALPK2, REEP1, SH2D5, HSH2D, ZNF25, PTP4A3, SACS, PBX3, TFDP2, UQCRC2, HSD3B7, ARSJ, JADE1, CENPV, EFHD1, SMAGP, GNAI2, KRT15, FOXA3, CLCNKA, PDZD7, ITGA2, NPHS1, KDM1A, CUL9, TNF, TRIM22, PSG4, RCC2, SLC25A6, PRTN3, KCP, ENTREP3, PTHLH, PLAAT4, GFPT2, STX1B, SULT1C2, B3GNT7, LRRC4B, CASP4, ACTN2, CSAG1, BST2, METAP1, SIX1, GOLIM4, ZNF432, TP53INP2, ADGRB3, DTX3L, PDCD1LG2, SAT2, KCNN1, SSC5D, MACROD2, CAPG, HDAC9, DPYD, ADGRF4, CDKN2D, COL17A1, CFLAR, CCDC191, MEST, BICC1, LUM, SRSF1, JUN, BMP4, PLEKHG2, RASSF2, APLN, RASD1, CYP24A1, KIF7, DEGS1, LSM5, P4HA3, RASD2, GAMT, RTN4R, C11orf86, NUAK1, MSLN, MLKL, H2BC12, SLITRK6, SNTA1, DLL3, TCHH, ZNF717, BTN3A1, JPH4, TLR3, SGIP1, RAI1, RETSAT, STAT5A, GNG11, MTMR8, CACNB3, UNG, ZNF575, TNFSF9, TMEM9, PRDM8, PTPRO, PRR16, CDIP1, PM20D2, PAX6, ZNF695, ANO9, ITGB7, ESPNL, RPS3, ABCC4, LRFN4, FXYD6-FXYD2, CP, BAIAP3, ADH5, TMEM25, ZC3H6, PLAUR, LAMB1, GSTO1, ZNF30, MXD4, DSTYK, ZNFX1, GUCY1A1, KCNIP3, GPR162, TRNP1, MFGE8, FRAT2, ODAM, IFI6, CCL28, TBL1Y, PLCB4, TMEM97, MED14, IRF1, IFI35, ZNF793, IL17D, SLC16A14, HLTF, CLIP2, TGM1, VANGL2, RCN3, KNSTRN, MRPL52, HKDC1, SLCO4A1, ADGRE3, ZNF329, TLE2, VIP, SGSM2, DSCAML1, BID, TP63, MOXD1, SHC2, SH3BGRL2, PARP12, WASHC2A, PPP1R18, SLC45A3, SMIM30, GPC4, APOC1, GSTA4, TUBA4A, PLEKHH2, TMEM40, INAVA, MR1, DNMT3B, ZNF239, HLA-A, ULBP1, RECK, NCCRP1, ZNF614, SGSM1, COXFA4L3, HIC1, GPD2, NAP1L3, TRPS1, WNK4, DHTKD1, CST6, SEMA3B, GPSM3, ULBP2, KLHDC7B, DCBLD2, KANK4, PTPRS, KCNH3, SYNGR2, SEMA6C, HDAC7, MSRB3, ADAMTS9, ATP5MF, CNTLN, JHY, SCRN1, CRABP2, LIF, HOXB7, LYSMD2, GEM, ZFHX4, ALKBH3, RAB26, CHAT, SERPINE1, LMNTD2, RBM43, CASP1, PDZK1IP1, HLA-F, CDHR3, PARVB, SLC43A1, ZNF404, NFIX, C9orf40, SCN1B, SEC14L6, ATP5ME, SNX7, ST3GAL1, TTLL6, EGR4, SIVA1, PRKCA, HOXA9, S100A2, SPIRE2, SCAMP5, KIF5C, SRCIN1, PTGER1, DUSP2, PODXL, BTN2A2, EPHB6, LAMA1, DUSP23, ZNF485, MEIS3, PSG1, FAT1, ZNF704, APEX1, ARL4A, BCL3, NGFR, NR3C1, SHH, NT5M, PIK3IP1, TBXAS1, TCEAL7, ARFGEF3, SLIRP, NOL4L, HSD17B8, CHRNA5, DDX60, ZNF470, ARSL, PRIMA1, MUC12, RHBDD1, EBF4, NFKBIZ, ZNF532, EDN1, BARD1, RPP25, IRS2, ADAMTS1, CKLF, AIFM2, KRT32, RNF215, SLFN13, MAD2L1, SLC9A7, MIF4GD, MINDY1, ADAMTS15, TRIB2, BIRC3, SYT3, FBXO17, FLT3LG, ABHD14B, BOK, CHD5, ABCC3, MAPK4, PRKAG2, PSG7, KRT19, HELZ2, NRARP, SDSL, SYNGR1, LGALS3BP, PLAAT1, FBXO43, NPR3, HBEGF, AREG, TTC28, IAH1, MYOZ1, COL9A3, TRIML1, UBE2L6, ITPR3, DST, LAT2, B3GNT9, GRSF1, OXCT1, SLC11A1, BBS10, HSPE1, DAZAP2, COL6A1, IQCN, NOG, TMEM139, CCDC154, LST1, ATP9A, APBB1IP, CPLANE1, MYH10, MMP19, ABCG4, ZNF296, TGFBR3L, COL18A1, DOCK10, NLRC5, NPAS2, SERPINB6, FOXL2, TCF19, TOM1L1, TRIM71, MSR1, CHIC1
Column: 1501462_SupplementalDataset2.xls-2D_versus_3D_DESeq2_txt-Gene
Caption: http://advances.sciencemag.org/cgi/content/full/2/3/e1501462/DC1

Paper: PMC4783126 (part 3 of 3)
